Paper: PMC8060800
Source: Rummagene, which extracts columns of genes from supplementary tables. Genes are given as human symbols even where the study used another organism, and not in the table's order.

Column: mmr-23-06-12083.nxml--Targets
Caption: calculated using the 2−ΔΔCq method (20). Primer sequences used for PCR were provided in **Table I**  Relative primer sequencesmiR-654-5pU6Collagen ICollagen IISOX9MMP-3MMP-9MMP-13ATG3ATG5ATG7ATG16L1Beclin 1ULK1GAPDH
Genes (10): ATG16L1, ATG3, ATG5, ATG7, GAPDH, MMP13, MMP3, MMP9, SOX9, ULK1
